Paper: PMC5573281
Gene lists read by software from the paper's tables and supplementary files (Rummagene). Names were converted to human gene symbols, whatever the organism studied; row order is not kept.

Column: pone.0181556.s003.xlsx-Table_S3-Supplemental_Table_3_Genes_from_restricted-eating_group_with_increased_burden_of_damaging_variants
Caption: genes from the ‘ED training’ list of genes previously implicated in appetite and EDs (**S3 Table**)  Genes from restricted-eating group with increased burden of damaging variants.(XLSX)  Click here for additional data file
Genes (183): EMC3 UBE2K DEFB1 ZNF716 DPH1 EXTL1 PSMA5 POMT2 NME9 USP3 IGFN1 PTPN21 CCBE1 ACTG1 C18orf54 CDC42EP2 GRIK1 DNAJC27 LYPD1 TMPRSS11B NYAP1 GLI3 MARCHF2 NCKIPSD C21orf58 GPC1 POFUT2 ZNF678 DND1 PEX1 SPAG11B IL17RA AFF2 ARPC5L PEBP4 PAIP1 ADAM23 RESP18 CSF2 RNF19A CASP3 RPS4X CNOT7 TNFRSF10A ZFP14 KRT32 DIPK1A ILRUN BAIAP3 NDOR1 EFCAB7 EEF1AKMT2 BCL2L1 SPAG9 CIAO3 RND1 MB HP TMED3 GIPC3 POMK ARHGAP1 CCDC146 CCNO GJD3 PMEPA1 TNF LILRA1 PPARGC1B TPBG NTS MUC19 YLPM1 ZBTB2 LATS1 TSBP1 TMEM244 RHNO1 CD28 PSMC1 DMXL2 NUDT5 RDH14 POPDC1 GGACT SRSF7 ARPC5 ADGB ANKRD23 UCN HSBP1L1 SCGB1A1 RASAL2 SUMO1 SRRM4 H2AZ2 UTP23 AIF1L TLE6 OR5T2 EMP1 PLTP MAGI2 SFXN4 JUND NEU2 RPS27A PHOX2A CASP8 SCGN CNPY3 PFN1 TMEM74 TSSK1B ZNF695 FAM133B KIAA1671 SLA RGS9BP OR51L1 SMIM18 CCDC27 C12orf75 GABARAPL2 CTF1 RUSC1 RNF166 KLHL9 ANKK1 HOATZ LIME1 CLUL1 SEC23IP NPPB CEACAM8 THAP1 INIP KRTAP24-1 PDCD1LG2 NKG7 GUCA1C PPP3CA SAR1A VIP ARMCX1 FLII SBNO1 CNR2 ZNF254 MUSK KIF20A NEURL4 CFHR3 EXTL3 TTC32 ANKLE1 KIAA1586 FARSA ELOF1 LDAF1 UBTD1 CHRNB1 GNAZ YPEL4 HAS1 SLAMF7 SPON1 THAP8 ZNF829 RBM3 CLBA1 IFIT3 HOMEZ MPDU1 SEMA4C RALA TPK1 CCDC102B C2orf81 ERCC2 PLA2G2A CSDC2 OR6N2

Column: pone.0181556.s004.xlsx-Table_S4-Supplemental_Table_4_Genes_from_binge-eating_group_with_increased_burden_of_damaging_variants
Caption: genes from the ‘ED training’ list of genes previously implicated in appetite and EDs (**S4 Table**)  Genes from binge-eating group with increased burden of damaging variants.(XLSX)  Click here for additional data file
Genes (241): NPM1 PROZ RELB PCLAF GMNN COQ5 PSORS1C2 GCG PHOX2A YWHAG USP39 MAFK AVP MAG KIFBP TREH CALHM3 RNF215 CREB3 CCDC138 ZNF366 TDRKH ANKRD65 DCAF7 DCAF17 ZBTB40 ANP32A SH3RF3 SATB1 RRAS MYLK4 LRRC19 TNPO1 SCUBE3 FAM163B SPEM2 NEK4 TMEM37 ZNF433 TRMT10B PDLIM2 KCTD5 UBASH3B LRP12 MORN4 ELFN2 TLE5 PPWD1 CCDC102B CRABP1 CPA4 SLC26A8 PDK1 FBH1 TASL GRTP1 BHLHE41 TEX36 SCYL2 KBTBD13 RXFP1 CWC25 FXYD7 MMP11 NTRK2 SERINC5 CDH15 LIMA1 SPANXN5 MMP15 TAX1BP3 TMEM70 CLPSL1 CFL2 CNTNAP1 CARMIL1 COL6A3 GTF2F1 CSDC2 GJD3 BDNF HSPB1 ZNF121 BMP15 MYCBP UGGT2 PER3 DHRSX KRTAP25-1 C19orf38 RNF11 SRSF4 TUBG2 LHFPL3 SAG FTHL17 EVC2 ARL6IP5 CHRM4 ZNF503 WDR38 TP53RK PCM1 PKD1L2 IFIH1 APOA2 ITPR1 ULK3 GPC1 OR2L3 SOX12 SPINK2 FMNL1 VAPB FGF21 HMSD ARHGEF10L ITPR3 DRAP1 LRRC24 GALNT2 SPRR3 TIGD1 H2AZ1 GLP1R OR8A1 GPR180 MRPS23 ANXA2R KCNJ12 EXPH5 HSH2D DEFB119 PABPN1 NYAP2 FDFT1 FAU DNAH5 SMARCB1 ZNF530 CCT3 OR5AS1 NR2F1 ILRUN PLD4 RGN CLSTN3 GALNT4 OR10G8 KLHDC2 CDC5L C8orf82 TOP3A STUM CRY2 SFTPA1 INPPL1 TMEM91 GJD2 SPMIP7 CCDC172 HCST SEPTIN4 EMP1 FGFR4 ARHGAP11B HSD11B1L TEDDM1 HOPX UNC80 CITED4 PMEPA1 CTRC H2AZ2 GRAMD2B CDC14A FAM20A GSTA2 OR52L1 PON3 COL24A1 NUP107 ABRA FAM89B EIF5AL1 OR4C6 NOP53 TP53I3 LIPJ IFI6 COL9A3 SYT4 CMAS YWHAH UBE2A WASF1 ARPC5L VASN TEX47 CAPZA1 SLC25A19 ANKRD16 NHSL3 NPEPL1 QRFPR FOXH1 SSTR4 FNDC7 CDC42EP3 MCM5 LONRF1 MS4A6A LRIT1 TACC2 MCAM ZBTB47 IL23A SNAPC1 LAD1 PPM1B THAP1 IFTAP MOB2 SRSF12 EP400 GFAP DEFA4 WRAP53 OR8B3 TBX15 MFSD12 HCN2 PDCD6 DUSP14 TSLIG3B RAP2B NDUFS1 NUDT13 CENPI LPO ABHD12B

Column: pone.0181556.s002.xlsx-Table_S2-Supplemental_Table_2_Genes_cited_3_times_in_connection_with_eating_disorders_or_appetite
Caption: citations in three or more papers matching “eating disorder” or “appetite” searches via PubMed; **S2 Table**  Genes cited 3+ times in connection with eating disorders or appetite.(XLSX)  Click here for additional data file
Genes (281): GABRP PCSK1 CCK FOS NOS1 AVPR1A UCN2 CLOCK FFAR4 GDF15 CSHL1 MTOR CPE HTR3B EGR1 HDC TACR1 NTRK2 FTO NPY1R MCHR1 MGLL GRIN1 CNTF MME UCN3 SLC6A13 ITLN1 CREB1 CNRIP1 PPY APOE GABRE NPR3 HSD11B2 UCP3 GCK NTRK3 PCSK2 UCP1 ADM PDYN AVP STAT3 SLC5A1 NMB NGFR GHRL TUB DGAT1 NTF3 GHR RLN3 SLC1A1 NNAT QRFP NTS NR3C2 SCG3 NPY5R ADRA2A GPR55 CYP1A1 S100B GRIA1 ABCB1 AVPR2 DDC NOS2 GAL DRD1 HTR5A APOA1 CNTN1 APOA4 HTR2A IL6ST SLC2A2 VDR DRD5 MYD88 PSEN1 GAD2 FAAH GABRB3 ESR2 PNMT GRM5 GRIA3 MTHFR CYBB TRPA1 BRS3 AGRP PTGES CLPS PMCH OPRL1 GABRA4 LEPR HTR7 SOCS3 ADRA1A DISC1 CRH TPH2 ADORA2A SGIP1 AQP2 GABRA1 ANGPTL4 PROK2 HCRT CNTFR GCG ADRB1 GPR119 CAMK1 MC3R AKT1 PNOC SST GABRA5 NPY HTR3A MAOA GLP1R SLC6A4 ACE SLC17A6 TAS1R3 DBH CALCB IRS1 SLC6A2 HCRTR2 RETN GABRQ DRD3 ADIPOQ ESR1 NLGN1 MECP2 REN PAH NTF4 DRD2 CNTN6 GRIN2B GABBR1 TFIP11 GRIA2 IL1RN PPARG BMAL1 INSL5 APP INS ADRB2 UCN GALR3 PPARGC1A HTR1A NTRK1 BMPR2 PTGS2 MC4R NSF TH GHSR PRLHR PPARA GNAS PRKAA2 IL1R1 GNRH1 GRP PRLH TNF TPH1 SHMT1 HTR2C BDNF SIRT1 CARTPT CXCL8 HTR4 PIK3R1 MBOAT4 ADRB3 GABRG2 DPP4 GALR1 EGFR IGF1 GNB3 GSK3B PLCD1 NUCB2 COMT HTR2B SLC6A1 IL6 PRL NMU CCKAR GABRG3 FGF10 HSD11B1 POMC TLR4 BGLAP UCP2 OPRM1 SGK1 IL10 HTR1B ADCYAP1 GAST FASN HDAC4 PRKAA1 NPPC OXT CNR2 PRKAB1 SIM1 SLC6A3 IRS2 IAPP TRPV1 LPL GABRB2 GABRA2 TAS1R1 PYY TAC1 LDLR DBI GABRA3 DRD4 LEP RBP4 NTSR1 ABHD4 OPRD1 IL1B MCHR2 VIP GRK3 PIK3CG CNR1 HTT TFAM SPX TGFB1 GRM7 IL18 PREP ASIP CCKBR RAG1 AGTR1 GABRA6 CRHR2 NGF IFNG GHRH STK11 TRH GSTM1 GRIN2A HCRTR1 AGT ALMS1 SNAP23 NPY2R CRHR1 GRM3 HTR1D CHRM3
